Gene lists read by software from the paper's tables and supplementary files (Rummagene). Names were converted to human gene symbols, whatever the organism studied; row order is not kept.

Genes (5): BAG6, GPANK1, PRB3, CLIC1, C6orf47
Column: pharmaceuticals-17-01404.nxml-Table_3-Formulation

Paper: PMC11510079
